Paper: PMC11599057
Source: Rummagene, which extracts columns of genes from supplementary tables. Genes are given as human symbols even where the study used another organism, and not in the table's order.

Column: 41684_2024_1475_MOESM3_ESM.xlsx-VPA-vs-WT-DEGs-Suppl_Table_S1-2_Summary_of_differentially_expressed_genes_p_0_05_log2FC_1
Genes (80): COMP, SAXO4, HEATR4, VNN2, ADGRF4, SPINK13, STMND1, CA12, ALDH1A1, SLC4A9, SYNDIG1L, CD300LG, F2RL1, ASB11, MEI4, NTS, ST6GALNAC1, ZNF425, RGS9, KATNAL2, NODAL, TTC16, SIX3, TRIM55, GSTA1, CTSL, TTR, DDC, SAA4, SLC35D3, GNAL, ATF3, TNFRSF8, ABHD12B, RHBG, ADGRG7, MOV10L1, CAPSL, GPR88, TMEM233, CATIP, LRRC74B, NGB, COL9A1, PCDHB6, LIPM, SLC26A5, NPPB, CD5L, ABCA6, TG, ERICH5, ADAMTS12, TNFSF9, NRN1L, STYXL1, DRD3, CR1, PENK, AKR1C8, PHKG1, SCN4A, CENPL, ITGA11, ADORA2A, CFAP54, KCNMB1, GLP2R, ZNF157, TMPRSS3, FNDC7, TRIB3, ADPRHL1, RSAD2, FMO2, SPON2, DRD2, UBAP1L, CRYBB3, LYZ

Column: 41684_2024_1475_MOESM3_ESM.xlsx-KEGG_DEGs-Unnamed_11
Genes (19): F2RL1, NODAL, VNN2, LYZ, CTSL, CA12, GSTA1, ITGA11, PHKG1, DDC, DRD2, TG, ALDH1A1, ST6GALNAC1, COL9A1, CR1, RGS9, KCNMB1, ABCA6

Column: 41684_2024_1475_MOESM5_ESM.xlsx-Sheet1-Suppl_Table_Summary_of_ASD_high-risk_genes_in_DEGs
Genes (6): ADORA2A, SCN4A, DRD2, DDC, DRD3, KATNAL2

Column: 41684_2024_1475_MOESM17_ESM.xlsx-Statistical_summary_of_Fig_6-Unnamed_2
Genes (6): DRD3, GNAL, DRD2, GPR88, DDC, ADORA2A
